Paper: PMC7442692
Gene lists read by software from the paper's tables and supplementary files (Rummagene). Names were converted to human gene symbols, whatever the organism studied; row order is not kept.

Column: NIHMS1603543-supplement-1.xlsx-Table_7-Unnamed_1
Caption: total of 18,269 mouse genes detected in all cells (Extended Data Fig. 1e and **Supplementary Table 1**)
Genes (89): ADGRE2 AIF1 ALOX5AP AMPD2 APMAP APOL6 BACH1 CCR1 CD300A CDA CLEC4A CMPK2 CPPED1 CST7 CTSC CTSD CXCL8 CXCR2 CXCR4 CYP4F3 CYTH4 DUSP6 EPSTI1 ERBIN FCN1 FGR GBP1 GBP5 GNG2 HERC5 HMGB2 IFI16 IFI44 IFI44L IFIT1 IFIT2 IFIT3 INKA2 IRS2 ISG15 ITGAM LY6E LYZ MARCKS MME MMP9 MT2A MX1 OAS1 OAS2 OAS3 P2RY13 PADI4 PARP14 PGD PI3 PIGX PLP2 PLSCR1 PYGL QPCT RAB27A RBP7 RFLNB RIGI RNASET2 RNF213 RSAD2 S100A12 S100A4 S100A6 S100A8 SAMD9L SAMHD1 SEC14L1 SGK1 SIGLEC10 SLC15A4 SQSTM1 TAGLN2 TNFAIP2 TNFSF13B TRIM22 TSC22D3 TSPO TXN UBE2L6 VIM XAF1

Column: NIHMS1603543-supplement-1.xlsx-Table_7-Unnamed_8
Caption: total of 18,269 mouse genes detected in all cells (Extended Data Fig. 1e and **Supplementary Table 1**)
Genes (90): ADAM19 ADD3 ADGRE2 ALOX5AP AMPD2 APMAP APOL6 ARHGEF40 CDA CKAP4 CMPK2 CST7 CTSD CXCL8 CXCR2 CXCR4 CYP4F3 CYTH4 EIF2AK2 EPSTI1 FCN1 FOSB FTH1 GBP1 GBP4 GBP5 GNG2 HERC5 HMGB2 HSPA5 IER2 IFI44 IFI44L IFI6 IFIT1 IFIT2 IFIT3 IL1B INKA2 ISG15 LY6E LYZ MED25 MME MMP9 MT2A MTARC1 MX1 NBPF14 OAS1 OAS2 OAS3 P2RY13 PADI4 PARP14 PBXIP1 PGD PGLYRP1 PHOSPHO1 PI3 PIM3 PLP2 PPIF PTAFR QPCT RFLNB RIGI RNASET2 RNF213 RSAD2 S100A12 S100A4 S100A6 S100A8 SAMD9L SAMHD1 SEC14L1 SGK1 SIGLEC10 SLC15A4 STAT2 TAGLN2 TNFAIP2 TRIM22 TSC22D3 TUBA4A TXN USP10 VIM XAF1
